Paper: PMC5427528
Source: Rummagene, which extracts columns of genes from supplementary tables. Genes are given as human symbols even where the study used another organism, and not in the table's order.

Column: 12943_2017_657_MOESM2_ESM.xlsx-Foglio1-Gene
Caption: The primer sequences, designed with qPrimerDepot software (https://primerdepot.nci.nih.gov/), are reported in the Additional File **2**  Primers used in qRT-PCR experiments. (XLSX 12 kb)
Genes (14): PPP1R15A, MAPK8, EIF2S1, NQO1, STIP1, HMOX1, G6PD, PRKCA, HSPA5, MAPK1, GSR, SOD1, ATF4, EIF2AK3

Column: 12943_2017_657_MOESM6_ESM.xlsx-Foglio1-Gene_name
Caption: quality control and ERAD were significantly up-regulated in HT29/Tun cells (Fig. 3a; Additional file **6**)  Expression of genes involved in the UPR in HT29, HT29/Tun and HT29/MDR cells. ERAD: ER-associated degradation; UPR: unfolded protein response; ERQC: ER-quality control. Fold-Change (2^(− Delta Delta Ct)) is the normalized gene expression (2^(− Delta Ct)) in HT29/Tun or HT29/MDR cells, divided the normalized gene expression (2^(− Delta Ct)) in HT29 cells (n = 4), where Ct is the threshold cycle in qRT-PCR. Fold-change values greater than 1 indicate up-regulation, fold-change values less than 1 indicate down-regulation. The p values are calculated based on a Student’s t-test of the replicate 2^(− Delta Ct) values for each gene. p < 0.05 was considered significant. Genes significantly up- or down-regulated more than 2-fold either in HT29/Tun or HT29/MDR cells are in bold characters. (XLSX 16 kb)
Genes (83): SEL1L, SELENOS, GINS2, PDIA3, HSPA1B, UBXN4, HERPUD1, UGGT1, PPIA, DNAJC3, ATXN3, VCP, PPP1R15A, MBTPS1, OS9, MAPK8, ERN2, NPLOC4, DERL1, CEBPB, HSPA4, INHBE, ERO1B, CCT4, AMFR, HTRA2, ERO1A, MANF, CALR, UFD1, CREB3, NUCB1, SERP1, KCNMB3, HSPA4L, DNAJB9, PFDN5, RNF5, TRIB3, EIF2A, FBXO6, SLC17A2, HSPA5, CANX, SEC62, MCM4, ATF6, ATF4, HSPA2, MAPK9, XBP1, ERN1, EDEM1, SYVN1, ADM2, MBTPS2, CREB3L3, GANAB, UHRF1, DDIT3, TOR1A, SIL1, USP14, RPN1, RRM2, BAX, ATF6B, TYMS, PRKCSH, BEX2, INSIG2, TCP1, HTRA4, ASNS, SEC63, PCNA, UBE2G2, GANC, HSPH1, SREBF1, ERP44, SCAP, DNAJC10
